Source: Rummagene, which extracts columns of genes from supplementary tables. Genes are given as human symbols even where the study used another organism, and not in the table's order.

Genes (6): GAPDH, FSTL3, FABP4, ADAM8, HEYL, EBF4
Column: peerj-11-16477-s004.docx-0-Gene
Caption: MIQE checklist  Click here for additional data file

Paper: PMC10680455
